Source: Rummagene, which extracts columns of genes from supplementary tables. Genes are given as human symbols even where the study used another organism, and not in the table's order.

Genes (13): GAPDH NRP1 SEMA3A VEGFA TBP MMP2 FLT1 PGF TNF MMP9 IL6 TEK KDR
Column: mmc1.docx-1-Gene

Paper: PMC12020896
